Source: Rummagene, which extracts columns of genes from supplementary tables. Genes are given as human symbols even where the study used another organism, and not in the table's order.

Genes (85): ACP3, ACSL3, AGTRAP, AKAP9, ARID1A, ASPSCR1, BCAS3, BCAS4, BRD3, BRD4, CANT1, CCDC6, CCND1, CD44, CD74, CDC6, CHCHD7, CLDN18, CLTC, CRTC1, CRTC3, CTNNB1, DDX5, EIF3E, EML4, ERBB2, ERC1, ESRP1, ETV6, EWSR1, FAM131B, FCHSD1, FGFR1, FKBP5, FOXP1, GOLGA5, GOPC, GPBP1L1, GRHL2, HERPUD1, HMGA2, HNRNPA2B1, HOOK3, INTS2, KIAA1549, KIF5B, KLK2, KTN1, LACTB2, LIFR, MED1, MED13, MIPEP, MYB, NCOA4, NDRG1, NFIX, NONO, PAPOLA, PCM1, PRCC, PRKAR1A, PTPRK, RIF1, RPS6KB1, SEC16A, SEC22B, SFPQ, SLC34A2, SLC45A3, SRGAP3, TADA2A, TCEA1, TFG, TMPRSS2, TNS3, TPM3, TPR, TRIM24, TRIM27, TRIM33, TRIM37, VAPB, VCL, ZNF700
Column: 13073_2015_252_MOESM1_ESM.docx-0-Additional_File_1_Recurrent_gene_fusions_in_epithelial_cancers_1

Genes (41): AK7, ALK, ARHGAP15, ARHGAP26, ATF1, BCAS3, BRAF, ERG, ETV1, ETV4, ETV5, FLI1, HIP1R, HOXB9, IKZF3, ITPR2, MAML2, MAST1, MAST2, MED13, NCOA2, NFIB, NOTCH1, NOTCH2, NTRK1, NTRK3, NUTM1, PGAP3, PKD1L1, PLAG1, POU5F1, RAF1, RET, ROS1, RSPO2, SKIL, SLC1A2, TACSTD2, TFE3, TG, TPR
Column: 13073_2015_252_MOESM1_ESM.docx-0-Additional_File_1_Recurrent_gene_fusions_in_epithelial_cancers_2

Paper: PMC4683719
